Paper: PMC12033095
Gene lists read by software from the paper's tables and supplementary files (Rummagene). Names were converted to human gene symbols, whatever the organism studied; row order is not kept.

Column: 12094_2024_3727_MOESM1_ESM.docx-0-InDel_genes
Genes (12): ESR1 ALK AKT1 ERBB4 BRAF EGFR CTNNB1 ERBB2 CDK4 AR ERBB3 DDR2

Column: 12094_2024_3727_MOESM1_ESM.docx-0-InDel_genes_1
Genes (12): IDH2 KIT IDH1 JAK3 JAK2 GNAQ KRAS FGFR3 FGFR2 HRAS GNA11 JAK1

Column: 12094_2024_3727_MOESM1_ESM.docx-0-InDel_genes_2
Genes (11): RAF1 MAP2K1 SMO PDGFRA NRAS ROS1 MTOR MET PIK3CA RET MAP2K2

Column: 12094_2024_3727_MOESM1_ESM.docx-0-CNVs
Genes (12): FGFR4 ERBB2 FGFR1 CDK6 AR BRAF FGFR2 EGFR ALK FGFR3 CDK4 CCND1

Column: 12094_2024_3727_MOESM1_ESM.docx-0-CNVs_1
Genes (7): PDGFRA KIT MYC MYCN MET KRAS PIK3CA

Column: 12094_2024_3727_MOESM1_ESM.docx-0-Fusions
Genes (12): FGFR1 EGFR ETV1 ERBB2 ABL1 ETV4 ERG BRAF ALK ETV5 AKT3 AXL

Column: 12094_2024_3727_MOESM1_ESM.docx-0-Fusions_1
Genes (11): PDGFRA ROS1 RET MET RAF1 PPARG FGFR3 FGFR2 NTRK2 NTRK1 NTRK3
